Paper: PMC6642075
Source: Rummagene, which extracts columns of genes from supplementary tables. Genes are given as human symbols even where the study used another organism, and not in the table's order.

Column: mmc1.docx-0-Genes
Caption: Supplementary material
Genes (5): NOS3, PDE10A, PDE1A, PDE4A, PDE5A
